Paper: PMC13510871
Source: Rummagene, which extracts columns of genes from supplementary tables. Genes are given as human symbols even where the study used another organism, and not in the table's order.

Column: v1.xml-Table_A1-Gene_Name
Genes (17): CYP11A1 CYP17A1 CYP21A2 DHCR7 GLS GSS HK1 HK2 HMGCR HSD3B2 MVK SLC1A5 SLC6A9 SLC7A11 SQLE SREBF1 SREBF2
